Paper: PMC5704061
Source: Rummagene, which extracts columns of genes from supplementary tables. Genes are given as human symbols even where the study used another organism, and not in the table's order.

Column: mmc13.xlsx-Sheet_1-G296_IP_IA_significant-Unnamed_1
Caption: Dataset S2 - Differentially expressed genes
Genes (416): GLYR1, S100A1, NR2F2, C7, C19orf53, CILK1, CLDN8, PLEKHG3, SLC26A7, FZD7, IFI35, IFI44L, SIX1, LGALSL, TBR1, GRIN3A, LAMB2, TM7SF3, UBA1, MOV10, EEF1A2, PLAT, CDC50B, MFSD2A, PDIA6, XIAP, LMNA, ANGPTL7, TIMP3, MDK, SEC62, TSHZ3, VNN2, PARP9, CTSS, SCG2, BARHL1, AHCYL1, TRIM5, SEMA3B, CD63, C1QB, NEMF, GNPAT, PTPN13, MAGT1, FCRL3, GNG11, ARPP21, MAP2, FN1, POSTN, GSTM4, TBX22, KCTD7, RBP1, IL7, PARP14, MTMR4, KIT, MMP14, ANP32B, SCAF11, TAB3, NPEPPS, FBXO25, RASSF8, FGD6, RXRB, PRDM5, PHYKPL, CYBRD1, B2M, TIPARP, CASP4, ADAMTS9, TRIM58, CLCF1, CFI, GRAMD1A, SLC38A1, TFPI2, ZNF516, LAMP2, IL11RA, FZR1, ATP1A4, PLA2R1, TLCD3B, IFITM1, TADA3, MAP3K13, NR3C1, SACK1B, ELF1, MYO18A, PRDX5, PSME2, ANO6, REL, CCDC80, MRC1, ID1, OC90, PDE5A, PCNX2, HEXB, IFIT2, MPZL2, PGRMC1, FKBP14, ALDH9A1, STAT2, CHGA, ELAVL2, PTPN21, NELL2, FAM110B, RCN1, ZNF641, RAI14, IFIH1, SIX4, ARMH4, NXPH1, ARL2, FYB1, HDAC1, EXOSC10, COL4A6, DHX58, PDE4D, PGM5, ADAM12, SETBP1, MCAT, SDC2, MX1, ANGPT1, GRB7, LIN7A, TRIM29, COL11A1, IQGAP1, SLC35A1, CALCRL, TGFBR1, NNAT, IL21R, CMYA5, BBS7, TMED7, LAMA4, SNX2, NARF, HADH, GPR143, RTN1, ARMCX6, LYPLAL1, CARD19, RNASEL, P4HA1, SAT1, CALU, SWAP70, TUBA1C, ZMYND15, LRIG3, SLC4A2, TLR3, KCNJ3, FBN2, RLBP1, ARHGDIB, ELF5, ATP1A2, C1R, B3GALT2, ARK2C, VIM, OR5K4, IGLON5, FOXA2, KIF20B, ST13, CYB5A, GAMT, MRPL28, SQSTM1, TFPI, COL14A1, CNTLN, ALCAM, TRIM36, IGSF21, PLD1, TP53BP2, RPAP3, IFRD1, FYCO1, TAF5L, ITPK1, NPFFR1, BTK, UNC13C, PKP2, KRT19, AGPAT2, SOAT1, VCL, SNAP23, USP53, FAM114A1, ZNF629, SP140, FADS6, CCL11, PTGS1, CCDC8, MED29, PCDHGA2, AASS, CHST10, IL18, YAP1, ITPR3, GOLGA4, ZIC1, JUN, BMP1, STAT1, SLC16A7, ZNF385B, LYVE1, GULP1, PIR, SEC11A, CRABP1, SLC30A3, IGFBP2, CBX8, UPK1B, KCNK10, CLDN4, UBASH3B, CREB3L2, VAMP8, GET1, DSP, SLC7A2, GBP1, SLC27A6, ENPP1, PCDH12, ABLIM3, ACAD11, BMPR1A, STX1A, FZD6, KRT27, STK3, SLC1A1, CRYZ, GLIPR1, ALOX5AP, TNPO2, SCPEP1, FMO2, TMEM263, RHAG, RRBP1, RGS1, IRF9, RAB8A, PPL, PAPSS2, TXNIP, CPED1, ACSS1, F13A1, NR1D2, KRT8, C3, TRAF3IP2, CCNI, PDIA3, OGN, ERAP1, PRELP, SPTLC3, LY6H, RELL1, IFIT3, MRC2, RAB3GAP1, VAPB, HSF4, AKAP5, CD164, ECE1, TMEM63A, CLEC3B, ANGPTL2, CDH10, MAP7D2, EFEMP1, GNAZ, CARD6, BTBD3, EIF5B, SLC4A4, SETDB1, SUCLG2, TUBB, ERBB2, TRIM21, IFNGR1, HSP90B1, CRYBB2, FGFR1, HIVEP2, NOSTRIN, SRSF4, NFE2L2, TCF4, CEP70, ANXA5, GRIA3, LZTFL1, ADD2, PTER, PAN2, BICC1, CFH, CALR, SETX, CHMP4C, PARD3, DYRK2, EEA1, MVP, TRAM1, FREM2, EZR, GJA1, TMEM176B, PPP2R5A, EPHA5, CTNNAL1, GRIP1, TES, RBMS1, DDR2, MXRA8, DMPK, ZDHHC9, TENT5B, OAS2, CALD1, NOC4L, RGS6, PECR, ITGAV, RSAD2, SLC35G1, PSME1, TLN1, CCDC25, LHPP, OXCT1, TRMT9B, FAT2, TENT5C, PRSS35, CLDN11, ANXA2, MBNL2, ST3GAL4, FGD4, OR8B8, ITGB1, CST7, NMI, FLNC, B4GALNT1, PRDX4, ACO1, RNF13, CTNNA1, FBN1, OAS1, GABRA6, INVS, FMO4, IDO1, TOM1L1, B4GALT1, PXYLP1, MYH9, VEGFD, DDX60, ZNF622, FKBP9, TM4SF1, PARP6, GRN, ANK2, ANXA11, P3H4, FBXO40, ZNF804B, PARP3, ABL1, RXRG, ADH4
